Paper: PMC4425466
Source: Rummagene, which extracts columns of genes from supplementary tables. Genes are given as human symbols even where the study used another organism, and not in the table's order.

Column: pone.0125017.s004.doc-0-Unnamed_1
Caption: those encoding the polycomb group protein EZH2, DNMT3A, and histone deacetylase 6 were downregulated (**S1 Table**)  Gene expression profiles in CD34+/CD38- AML cells transduced by either control or CD82 shRNA.Three-fold increases or decreases in expression for more than 2 AML cases were considered significant. We identified a total of 995 genes that were differentially expressed between the CD82-depleted CD34+/CD38− AML cells and the control cells.(DOC)  Click here for additional data file
Genes (17): HDAC6, EZH2, CDKN2A, HDAC10, HDAC2, HDAC11, DNMT3B, HDAC1, HDAC5, HDAC8, CDKN1B, HDAC3, DNMT1, HDAC9, HDAC4, DNMT3A, HDAC7
